Paper: PMC11578947
Source: Rummagene, which extracts columns of genes from supplementary tables. Genes are given as human symbols even where the study used another organism, and not in the table's order.

Column: fimmu-15-1469118.nxml-Table_1-Primers_name
Genes (6): TNF, IFNG, CCL4, TNFRSF9, GZMB, IL2

Column: Table2.xlsx-culter2-reactome-geneID
Genes (46): LORICRIN, STMN2, AMOTL2, NIPAL4, SLC27A2, KLK1, EMILIN1, KCNQ3, CHRNA5, SCUBE2, SLC4A10, FLNC, KLHL41, KALRN, SERPINB2, RORC, CACNA1S, P2RY14, SEMA6A, KIF26B, RAB23, DOLK, CALCB, SLC26A4, TLR9, HSD11B2, PDCD1LG2, TLL2, RPA4, TPD52L1, ABCC11, NPHS1, MUC12, CCL20, CASQ1, NEB, SYDE1, IL2, PF4, XIRP2, LPL, GRIK1, GREM1, PRL, HSD17B6, NID2

Column: Table2.xlsx-culter3-reactome-geneID
Genes (39): NEK2, DYNLRB2, RAD51AP1, ITGBL1, GJA1, HBB, PTPN3, ROBO1, ACOT11, ASGR1, PTGDR2, COL4A1, BIRC7, TDRD9, CCR2, IL33R, KRTAP16-1, BGN, CDH13, KIRREL2, H4C9, NEURL1B, C1QC, ARHGEF33, IL13, TP53AIP1, MMP10, PAM16, IL31RA, TAS2R3, NOTCH4, ACVRL1, RND3, SERPING1, GNG3, FBN2, RPEL1, CENPE, TNFSF15
